Source: Rummagene, which extracts columns of genes from supplementary tables. Genes are given as human symbols even where the study used another organism, and not in the table's order.

Genes (6): ATM, ATR, BAX, CAT, CCND1, CDKN1A
Column: IENZ_A_2742455_SM7601.docx-10-Gene; IENZ_A_2742455_SM7601.docx-11-Gene; IENZ_A_2742455_SM7601.docx-12-Gene

Genes (7): ATM, ATR, BAX, CAT, CCND1, CDKN1A, SOD2
Column: IENZ_A_2742455_SM7601.docx-15-Target

Paper: PMC13674658
